Paper: PMC6373150
Gene lists read by software from the paper's tables and supplementary files (Rummagene). Names were converted to human gene symbols, whatever the organism studied; row order is not kept.

Column: 13046_2019_Article_1081.nxml--Gene_name
Caption: As shown in Figs. 7, 288 DEGs were identified (1**3**)  40 highest degree nodes in the DEGs co-expression networksGNG11FGFR3FGFR2NPYACTN1SERPINE1ALDH7A1TAS2R31FCER1GCXCR1DLG4HCAR2CLUMMRN1IL2RBCSF1GZMACACNG4CBLBCRHR2EFNA2KIF19CDKN1BC1QAAPCSSH3PXD2ATXNIPEMCNELTD1DHRS3CTAG2GZMKGRIN3BSOX17TAAR8HDAC11ZNF217RPS4Y2CCND2C1QB
Genes (11): IL2RB, ITGA9, CCND2, IL6, EFNA3, CDKN1B, FGFR3, IL10, CSF1, FGFR2, IL17A

Column: 13046_2019_Article_1081.nxml--Nodes
Genes (40): CRHR2, ALDH7A1, IL2RB, TAS2R31, C1QB, HCAR2, ADGRL4, CXCR1, EMCN, FCER1G, SERPINE1, TXNIP, ZNF217, KIF19, GRIN3B, CDKN1B, CCND2, FGFR3, GZMK, APCS, GZMA, CBLB, GNG11, DHRS3, SOX17, EFNA2, FGFR2, TAAR8, CACNG4, CTAG2, RPS4Y2, CSF1, NPY, C1QA, ACTN1, HDAC11, MMRN1, CLU, DLG4, SH3PXD2A
